Paper: PMC10311176 (part 1 of 2)
Gene lists read by software from the paper's tables and supplementary files (Rummagene). Names were converted to human gene symbols, whatever the organism studied; row order is not kept.

Column: main.pdf-4-JUN
Genes (6): FOS JUNB TNF IL6 IL1B CXCL2

Column: mmc4.xlsx-DEGs_in_VS-HC-Gene
Caption: Multimedia component 4
Genes (136): RBM11 COL9A3 TUSC3 MMP8 RBM47 NFIL3 TRAF4 MYBL2 GZMB ELOVL4 FGR IL12A NFKBIE NLRP12 PRSS23 PLK2 RGS2 LMNA RHOB IER5 TRPM6 S100A12 IFNG SETBP1 LMTK1 PEX11G SERTAD3 LILRB1 NR4A2 BTG2 CSF1R ZBTB10 TMPRSS3 CSRNP1 PTGER4 TANC1 JUN TUBB2A TNF NKG7 NR4A3 CSF2RB ZNF727 YPEL5 ARHGAP24 KLF10 GPR153 GADD45G APOBEC3A RRM2 DAPK2 FOSB CMKLR1 PER1 CD83 CFAP20 TNFAIP3 PDGFRB AANAT NFKBIA ADGRE2 LOC102724428 TP53INP2 HDC CXCL8 HDGFL3 ITGB8 HLA-DOA CFAP210 VEGFA CLC TUBA1A CDCA5 KLRC1 AREG KLF4 RND1 HK3 PADI4 MMP9 PMAIP1 B9D2 C1orf21 NR4A1 ATF3 FOXJ1 IRS2 HP FOS CAMP MGAT3 CD177 RGCC EGR2 TRIB1 FGFBP2 DUSP1 GZMH MGAM NUAK1 PPP1R15A NCF2 CCDC184 LILRA4 ARL4A CDKN1A TDRD12 JUNB CCL4 ADTRP ESM1 MYADM CYP2W1 PDGFD ATP6V0C SERTAD1 EGR1 KLRF1 TULP2 ARHGEF10 DUSP6 OCLN ZFP36 KPNA2 ZEB2 CYRIA PLPPR3 DUSP5 RGS1 REG4 KLRD1 EPB41L4A H3C1 FCGR3A PTGER3 SGK1

Column: mmc4.xlsx-DEGs_in_VS-HC-GeneName
Caption: Multimedia component 4
Genes (134): CDCA5 FCGR3A CLC PMAIP1 FGR PER1 TNF DUSP5 NKG7 B9D2 LILRB1 GZMB NFKBIA TULP2 MYBL2 NR4A1 RGCC ZEB2 RGS2 MMP8 APOBEC3A PPP1R15A PDGFD FOS KPNA2 CMKLR1 CD177 ADTRP TUBB2A NLRP12 BTG2 ATF3 MYADM HLA-DOA DUSP1 TANC1 NFIL3 PLPPR3 MMP9 ARHGAP24 CSF2RB CDKN1A KLF10 FGFBP2 HK3 ARL4A CFAP20 KLF4 FOXJ1 IER5 SGK1 HP CCDC184 CXCL8 ARHGEF10 SERTAD3 TRPM6 DUSP6 CSRNP1 ESM1 ELOVL4 COL9A3 EGR2 TP53INP2 S100A12 LMNA TDRD12 H3C1 RBM11 CCL4 CD83 NFKBIE EPB41L4A GPR153 CAMP CFAP210 MGAM AREG RND1 IRS2 FOSB CYRIA ZFP36 YPEL5 TUSC3 NUAK1 KLRC1 REG4 NCF2 TUBA1A PTGER4 ZNF727 PTGER3 GZMH ADGRE2 TRIB1 PADI4 RHOB TRAF4 KLRF1 JUN IFNG PDGFRB KLRD1 ZBTB10 RRM2 LILRA4 NR4A2 C1orf21 JUNB PRSS23 NR4A3 SETBP1 PEX11G IL12A GADD45G ATP6V0C PLK2 SERTAD1 EGR1 TMPRSS3 HDC AANAT ITGB8 TNFAIP3 DAPK2 VEGFA RGS1 MGAT3 OCLN LMTK1 CYP2W1 RBM47 CSF1R

Column: mmc4.xlsx-DEGs_in_LLV-HC-Gene
Caption: Multimedia component 4
Genes (1378): IL18 B3GNT7 EPPK1 COL27A1 SLC16A14 UGT8 KLF10 SLC24A4 CDKN2A HLA-DPA1 SLC4A3 BFSP2 OLFM2 TP73 NFE2 DGKG PGLYRP1 PPP1R9A DIRAS1 BUB1 TSPAN6 ZNF804A PMP22 HP RTN1 PCLAF PLA2G4A MCOLN2 MTMR11 OCLN FPR1 NCF1 ZEB2 RGS9 CD19 SULF2 LGALS9 APOBEC3B GADD45A LRMDA ALDH3B1 NAMPT PRSS57 RCVRN CD8A P2RY14 CKB WDR49 S100A9 GPR34 SHISA8 GSTM3 CNIH2 SMOX LRRK1 FGF9 LDLRAD3 LST1 MARCO CEBPD FSCN1 BCL6 MKI67 CORO2B EBF1 FADS2 AOAH XCL1 ARPIN MAFF KBTBD8 KLRC2 CYP1B1 MME IRF1 C1QTNF12 HROB CLEC4D PMFBP1 AP1S3 OSBPL10 TYMP IL1A RBM38 PRF1 NCAPG CRACR2B OLFM1 CLEC6A SGMS2 LILRB2 CD177 PACSIN1 LIPN HMOX1 ADGRE3 UTS2 LIMCH1 H4C8 MSR1 GLIS3 SWAP70 LRCOL1 MMP14 FOSL1 ICAM1 DOCK1 CES3 TMEM178B MYO3B MEIS1 LCA5 COL19A1 PLAG1 LAMB2 EREG SPC24 CDK14 PROK2 KLRC4 ETV7 KCNN3 SNX22 NR4A3 SLC16A2 PIK3R3 BAALC SPC25 PRR11 CSF2RB CRABP2 ZC3H12A DAPK2 GNLY CLSPN DLGAP5 MZB1 NCAM1 GNMT SEMA4A WARS1 MITF SERINC2 RND1 CABLES1 MS4A1 RTKN COCH FGL2 CSF2RA PDGFRB E2F1 LPCAT2 C1QA PYCR1 FPR2 FCGR1A ADGRG5 UGGT2 TRIO POLQ IL33R NINL SPMIP5 PALLD MS4A14 BLNK EPHB1 PTMS RUMY4 KIR2DL3 NEO1 PFN2 SORT1 CCR1 PRRG4 NEK2 RNF135 PLD4 ALOX15B AURKB LCN2 LOC102724428 CCL20 MMP9 NUSAP1 LGR6 C19orf38 SLC24A3 STEAP1B FOLR2 HCK TBX21 RGS13 ABCC6 CLEC4A BTNL9 TROAP PLXNA4 EGR2 TBC1D8 SLC6A12 TRIP13 IFI6 ZNF860 CPPED1 RHOBTB1 GGH SCN3A C1orf21 ULBP2 RUMY2 CSF1R TPX2 TNFRSF13B CD36 ATP1B1 MEF2C LYN GUCY2D S100Z ITGA2B CROCC2 STEAP3 FERMT2 HAMP TLR7 RHOB DLGAP1 CORO1C ITGB8 GIMAP8 SACK1F GAS2L1 AREG GASK1B CD300C AANAT COLGALT2 HGF ADAP2 CD1C GRIN1 NLRP3 DAB2 BMAL2 CLEC7A TENT5A TNS3 PRAM1 CD72 ACVR1C NETO1 TNF COL9A3 SAXO5 BTK ESPL1 FRMPD3 PTGES CXCR2 CLCN4 RORB DGAT2 KIF23 MRPL54 ITPRIPL2 G0S2 DENND5B GFOD1 PAQR4 STAC3 KIF18B BANK1 KCNE3 FCGR2B DNAJC5B PPP1R17 CYP2S1 SEMA7A TTC39A CAV2 KMO UBE2S NR4A2 MAFB PLVAP SALL2 CCDC149 CARMIL3 HAVCR2 SPATS2L GADD45G KLRF1 PDZRN3 IRF8 TLR8 HOXC4 PIK3AP1 EFNA5 FCRL6 KCNH8 ARHGEF40 STK32B SIAH2 GNG7 IRGM COL8A2 ZNF556 CENPA RASSF8 SCARF1 EVI5 SRGN PFKFB2 CUX2 RAI14 HLA-DPB1 SLAMF7 TXNRD3 NRARP TUSC3 ST14 IL11 PKIG SCAMP5 CHST15 FBLN2 CYBB CDHR5 MS4A4E DOK3 CDKN2C DNASE1L3 CDC6 CMPK2 SMAD1 PTAFR ADAMDEC1 H2BC7 NEGR1 IL12A CRISP3 ADGRE2 VSIG4 GIMAP4 REXO5 NRP1 HOOK1 ODAD3 MOXD1 ABHD12B SH3BP4 CYBRD1 CRMP1 TLR2 KRT5 BCAT1 DAZL LILRB4 FZD7 PTPRK ADAMTS14 HNMT SPIB HMMR PHPT1 SYNGR3 SCGB3A2 LCN12 RAB39A IGF2BP2 CREB3L3 MYBPC2 PAQR8 DUSP8 SGK1 PALD1 RASGRP3 KCNG1 EDN2 TTYH3 GRK3 PDE6G STEAP4 EPHB2 LIM2 KIR2DL4 RIMBP3 P2RY2 TAFA2 LY86 TBC1D12 CATSPER1 MYOF L3MBTL4 ARHGAP6 GOLIM4 LILRB5 C19orf84 CD209 FCRL2 CD40 ATP5ME CDCA8 KLHL14 MYO1E ORC6 PTPRS PTTG1 THRB ATP6V0C TLE1 KLRC3 S100A8 SOX4 DPF3 PRSS23 MPEG1 DUSP6 CALHM6 VAMP5 SKA3 PPM1J PLS1 MGLL PLA2G7 SLC2A8 PRAG1 HKDC1 COL4A4 REPS2 FES MYBL2 NKG7 VNN1 IL31RA HLA-DQA1 CD1D MACROD2 ADAM28 BCL3 MFSD2A FHAD1 USP44 SLC1A2 TMEM132A TCN1 CD80 MT1E CDC42EP1 GUCY1A1 NPIPB11 TBXAS1 LRP1 ZBTB32 LGALS9C LAMA5 GEM KCP CMKLR1 IL18RAP PLOD1 JADE3 H2BC21 TOGARAM2 LAG3 GXYLT2 PCDH9 JUP COBLL1 LARGE1 DSC2 H2BC4 GLDC KRT8 TUBB6 POU2AF1 CLEC4F SH2B2 MS4A7 PPP1R14A ID1 RGS1 BLK CLCF1 PDE6H MYO7B CAMP XCL2 KLF4 GATA6 LGALS2 AQP9 PER1 PELI1 NCAPH ZFYVE9 FAM111B RASGRP4 GPR162 IFI30 SLCO4A1 ADAMTS10 ZNF697 H3C10 SCT CENPU STX11 ZNRF3 NDST1 FFAR2 HLA-DRB1 IL10 NAP1L5 SYK CDCA7 GRN KIR3DL2 FLT4 BATF2 GPRC5C NECTIN2 UGT2B11 OPHN1 CD74 CDA P2RY6 EMC6 CNN3 UBE2C PIM3 RAB31 CDKN1A NOTCH4 IDI1 CNR1 ASGR1 TNFRSF13C LRRC4B FAM167A SIGLEC1 ADGRD1 IGLL5 KCNG2 VEGFA NUAK1 TREML4 PTK7 PLAAT3 MIDN LRRC36 WLS BEND6 MS4A4A CES1 GLT1D1 SLC8A1 CNR2 GAB2 MPST ENPP3 BEND4 EGFL6 PILRA STARD13 TCF4 ELF3 MID2 BMF TRIB1 CYRIA SDK1 CLEC17A DDX11 JAG1 SNN CD300A GNB4 BUB1B FAM20C FGFBP2 CD200R1 MS4A6A ADAMTS1 P2RX1 TYROBP CLEC4C GZMH PDLIM1 ITGAX ZNF334 TMT1A TSPAN13 H3C1 TLR4 CSF3R ERMN HERPUD1 MGAM SLC37A2 BSPRY KCNK17 SPOCD1 NOG ADRA2B RNASE1 LRRK2 CCL5 DLG5 DSC1 PHGDH LYZ HAAO KIRREL3 MPIG6B KIF13A APOBEC3A NCR1 ZNF703 CXCL16 PLEKHG7 CDCA2 TAMALIN GNA15 E2F8 LIPC POU3F1 DOCK6 H2BC12 EGR3 CLIC3 HSPA6 TENT5C GALNT5 SERPING1 ZNF626 NTRK1 CD83 S1PR5 IFI44 MELK RAB34 MCEMP1 LILRB1 SHANK1 HMGB3 SALL4 SEMA5A SPR CST7 SHD FADS3 LIX1 HLA-DMA KIF14 AIM2 SEZ6L PLA2G2D SLCO5A1 CCL3 CXCL1 GNG4 CDK15 DCLK2 CPED1 ALDH2 ASAP2 GPBAR1 MTARC1 IQGAP3 TK1 LIN7A GALNT3 HES1 CCNB2 SLC38A11 ZDHHC15 PTPRB SLCO4C1 MT2A NID1 CEP55 SRC TMEM176A ITGAM TNFRSF10C PBK SHCBP1 CEBPA KIF19 CD79B IL1B GPR84 TOX2 GPR153 INKA2 FAM171A1 B3GAT1 ADAMTSL4 VPREB3 VCAN SLC16A10 IFIT3 CCL3L3 KLRC1 CTBP2 PNPLA1 HCAR2 KIFC3 PSD2 TRAF4 RUMY3 CDC25A SERPINA1 C5AR1 KIF20A HDAC9 GCSAML IFITM3 LRRC25 CPVL MN1 LTF ZNF608 CD300E ADGRA2 FCER2 RGS2 SERPINE3 DCTN6 SCCPDH P2RY13 DUSP5 CPNE5 DYSF TCL1A TPBG HOXA9 LYPD6B SLC12A3 GABARAPL1 MLC1 DEPDC7 MNDA MCM10 CD70 CD8B DUSP4 TMTC1 SATB2 CDC42EP4 CERCAM GPR141 GMNN RHBDF2 PID1 QPCT PARD3B SLC2A6 CHL1 SETBP1 PKMYT1 IL12RB2 SPHK1 TNFRSF21 ZNF296 CDC20 PANX2 CDKN1C CDC45 TYMS TNNI2 SERPINI2 SIGLEC9 SLC45A3 KCTD12 CA8 CKS2 ASGR2 OSBPL5 TSHR CCR3 EBI3 CDK1 OLFML2A DEXI ISG15 MRAS SH3RF2 TRIM2 HBA2 LILRA1 CCDC170 PPIF FBXO6 TNFRSF8 EMP1 TMEM63C ARHGEF10L FCGR2A NRG1 S1PR3 MAP3K8 MOB3B CENPW PLEK RASSF4 TNFAIP6 TRPM6 DSCC1 PTCRA ASCL2 ASPNAT CRYGN PVR GRAMD1C CLEC1B PDGFD MGAT3 GLYATL1B NR4A1 KCNK10 CXXC5 HBEGF ITGA1 CD300LB LIFR CLEC10A AVPI1 PLPPR3 IL6 RBBP8 SMPDL3A HLX RFX8 MAP1B RPRM GPR27 PODN IFI27 MMP8 LILRA4 TAF13 PADI4 ABCB4 ARL11 SIRPA SDSL LAYN OASL CTSH H2AC6 GLB1L2 LYPD2 FAM13A FCER1G SESTD1 NRN1 IFNG CREG2 IER3 RBP7 MTCL1 RUFY4 TCN2 FCRL1 DYNC2I2 ADAM9 SCARA5 PCDHB2 CRISPLD2 LMO2 APBB2 RAB32 SPI1 SOAT2 PLXNB2 CXCL8 EMILIN2 RPH3A SPON2 PEAR1 GP6 WDFY4 SERTAD1 DOCK5 PLXND1 FOSL2 SMARCA1 IL1R2 CUEDC1 POU4F1 LILRA5 OLIG1 WASF1 ZNF662 CLMN CNTLN DMC1 NEIL3 IRF4 CXCL2 MMP23B ANPEP KIFC1 APCDD1 CREM TBC1D9 KCNC3 ESCO2 ARHGEF28 TNFAIP2 LGALS9B IL13 FCN1 MYBPC3 SIAH3 HK3 MND1 LGALSL ADGRG3 NFKBIA SPDEF LILRA2 FAM114A1 CDCA5 MMD IER2 SH2D1B SECTM1 DAPK1 ITIH1 EPB41L4A OXER1 SIGLEC6 HAL ZBTB7C LRP6 PXDC1 BEST1 KCNA5 CCNJL GMPR NR6A1 ABCC3 ELOVL2 CD86 LRP3 SERTAD3 GSN SLC49A3 SLC27A2 B3GNT2 NOMO3 ENAM ZFP36 P3H2 TM6SF1 MXRA7 HIP1 HRK HLA-DOA CRYM TMEM169 TRPC3 SLC17A9 GCSAM GAB1 IL7R MYEOV RAD51AP1 PECAM1 STK33 KYNU TRIM36 SEMA3G PAX5 PTGS2 TP63 HLA-DRA LHFPL2 CYYR1 EIF4EBP1 BOLL CCL4 VENTX PKDCC RUBCNL TNFSF13 NPDC1 BCL2L14 IGFBP7 FAM81A MEFV NPTXR MIXL1 SEMA3C BIRC5 EPAS1 NRSN2 PRLR TDRD9 GTSE1 MGST1 ST3GAL6 BHLHE41 MMP17 FEN1 CDT1 PTPN20 SOX5 LCN15 CD163 KCNMA1 ITPRIP TTC38 SIGLEC10 SHROOM1 ADAM33 CACNA2D3 SCN9A KIF15 DUSP19 CRB2 ARHGAP24 PIP5K1B COL9A2 C1QB EPOP FFAR1 NCF2 YBX3 RELT C5AR2 RET CLDND2 FGD4 H2BC15 KNL1 MTCL2 RAB44 CD1B LHFPL1 CD79A GADD45B DUSP2 SLC41A2 STYK1 WDFY3 RAD51 CXCR1 KIF2C E2F7 NLRC4 PDGFC HECW2 H1-0 BTNL2 LPAR1 ALOX5 H2AC25 PHACTR1 ANLN CD9 PRUNE2 MYCL FCAR COL4A3 ACSBG1 FFAR3 IL13RA1 CTIF GAS7 ARHGAP42 CBLN3 GPNMB FAM177B CFD DTL TNR SACK1D SIRPB2 ASPM GBGT1 FAM110B LGALS1 LAT2 VDR SLC15A3 GSTM1 TICRR PLXDC2 KLRD1 DERL3 SCIMP TNFRSF17 PLCB4 LILRB3 AXL PLEKHG1 BNC2 SH3D19 PLTP BFSP1 FABP5 IL1RN ITGAD RHEX FAM124B FCRLA VWA2 ACP3 CD33 SLC7A5 SERPINF1 ENC1 ILDR1 JCHAIN CARD9 MARCHF1 PMAIP1 SLC11A1 LCN8 CCNE1 CLEC12A EPHA1 ATP10D GZMB KLHDC7A TP53INP2 UNC5A ISL2 CCRL2 S100A12 TXNDC5 ST3GAL4 CXCL13 TMEM144 SKOR1 BCL7A KANK2 NME8 TRPM2 DCHS1 IFIT2 NMUR1 SMIM24 NRCAM DEPDC1 CCDC50 SLC2A3 LRRC32 CSTA GAPT DIAPH3 CST3 KCNJ2 SLC7A11 PAPLN COBL NIBAN3 F2R TTK ITM2C USP53 BCL11A CXCL3 ANO5 MARCKS HDC MACC1 DEPDC1B SLC7A7 SIGLEC7 DDO KLF11 C3 CBFA2T3 RTN2 CETN3 NLRP12 MAP3K20 AHNAK2 PLAUR CKAP2L SLC43A2 PHEX BTG3 XPNPEP2 SYT17 FGD2 IRAK3 BST1 ORC1 PTGS1 SLC1A4 MET TEAD1 OAF UNC93B1 NTNG2 PLAAT2 TMCC3 ST8SIA6 FZD1 EPHA2 GCM1 HDGFL3 HJURP TREM1 NLRP7 BNIP1 RNASE6 KCNE1 FCER1A FCGR3A TMEM150B RBM47 MGST2 BACE2 EFHD2 DOK7 CD1A OSGIN1 TULP2 BASP1 NFAM1 CCL4L2 FCRL5 ADAP1 PDK4 GPR173 LAMP5 SLITRK4 RUSC2 FAT4 CAV1 HLA-DMB KPNA2 RETN KIR3DL1 MS4A2 CD180 SLC32A1 PYGL SYNPO LTBR CLEC12B CIMAP1B ATF3 NFIL3 WNT3 LAMC1 TNFSF9 WWC2 ALDH1A1 CCDC121 PLAAT5 RTP5 PLAU SAPCD2 PARVB BAHCC1 VAV2 ADGRG1 PLBD1 CTSZ CLC CCNA2 P2RY1 CHRNE CLP1 CLIC4 SSPN RUMY1 ENHO RAPGEF5 CADM4 HEMGN JDP2 AKR1C2 EXO1 ZNF503 CD300LF OSM LILRA6 FBN2 PLCG2 SYCP2L ZNF385A TCF7L2 FGR PIF1 TRMT9B ASRGL1 LIF NFATC4 CTH H2AC8 SMIM10L2A RNF182 CACNA1D PTX3 EGR1 METRNL NECTIN3 TRPM4 HS3ST1 H2BC11 OGN DTX4 SLC30A1 RIN2 GPRC5D CLEC4E CAMSAP2 SIPA1L2 GIN1 CD14 CNTNAP2 STRIP2 SHLD3 SLC46A2 CRISP2 OSCAR MOCS1 GPM6A ZNF616 SAT1 P2RX5 SEMA6B STAB1 B3GNT5 IRAG1 NFKBIE KHDRBS2 CCNA1 TP53I3 SCARB1 TESC AFF3 KLRK1 TOP2A MILR1 ZNF683 ASTL TPPP3 RAPSN CREB5 OBSL1 ORM1 CD22 RRM2 OBSCN TFEC IER5 HHEX PCDHB5 HSH2D TGFBI SKA1 HUNK KIR2DL1 FAM221B CYP27A1 LDLRAP1 ADM TEDC2 KIF4A PNOC CIITA PTGER3 CENPM SLC44A3 PARM1 CACNG6 CPA3

Column: mmc4.xlsx-DEGs_in_LLV-HC-GeneName
Caption: Multimedia component 4
Genes (1376): RAD51 TLR2 PILRA PDGFD TBC1D12 CHL1 FOSL1 LIMCH1 ARL11 SHISA8 OASL MS4A4E KIF14 CD83 HOXA9 SHROOM1 LAMB2 NOMO3 CREG2 DEPDC1B IFIT2 CD209 MOB3B CD300A OBSCN GADD45A SYCP2L NFAM1 CXCL13 MID2 PEAR1 C3 TYMS COBLL1 SLC43A2 PLPPR3 PKDCC PTGES MEF2C VNN1 FCGR1A ESPL1 HLX NR4A1 ZNF697 NUSAP1 SH3D19 PNPLA1 SERTAD1 MIDN CD19 GEM AKR1C2 CD300LB S100Z SERPINF1 SLC8A1 PROK2 SYK KLF4 ADGRE2 AP1S3 KIR2DL3 EMP1 RUSC2 LCN8 SCARF1 IFI6 CD177 INKA2 IER3 ENC1 DUSP8 ADGRD1 GPR27 ZNF503 ADAM9 STAB1 SCN3A TREML4 BCL3 IER2 NR4A2 PLA2G2D ST3GAL6 UNC5A ADGRG5 LRP6 MOXD1 MCM10 NLRP3 ADAMTS10 ITM2C SEMA3C EPAS1 ZBTB32 HHEX HLA-DQA1 C5AR1 CD300LF FHAD1 P2RY13 FAM110B ENPP3 H3C1 RTN1 GPRC5C EBI3 KLRC3 SPR FGL2 IL12A H2BC12 CACNA2D3 C19orf38 BIRC5 IER5 SLC15A3 GCM1 SERPINI2 MYOF PPP1R17 ACSBG1 MS4A2 KIFC1 RUBCNL KLHDC7A CPED1 SPOCD1 MEIS1 LPAR1 LGALS9 EMC6 AOAH KCNK10 PPIF CCL20 GZMH GLYATL1B EPHA1 SPC25 IRAK3 ZEB2 RBP7 PLAU TRIO SLCO4A1 PTAFR CLEC12A GMNN SLCO4C1 TPPP3 LILRA4 EFNA5 PPM1J SWAP70 C1orf21 FFAR3 MPST FCN1 VCAN CLIC4 CROCC2 DPF3 DEPDC7 ANLN SACK1F OSGIN1 NAP1L5 CD1A KCP LIX1 ST8SIA6 ICAM1 ASTL H4C8 PDLIM1 TESC CRABP2 EIF4EBP1 LAT2 MXRA7 ALKBH1 RHOB ISG15 GNLY H2BC15 SLC37A2 EBF1 PLCB4 CYBB GIMAP8 FADS3 VEGFA GLT1D1 B3GNT5 CENPA SRGN DUSP19 CARD9 FRMPD3 LILRA5 LGALS9B PELI1 RAB32 CACNG6 SORT1 B3GNT2 DOK3 DSC2 PCDHB2 ALDH3B1 MRPL54 ADRA2B COL27A1 SLC16A10 SH2D1B KCNK17 HP PLEKHG1 GFOD1 HCK NOTCH4 RAB39A PIK3R3 MGLL PTGS1 TP53I3 PHPT1 SMPDL3A DYSF CXCL1 BCL7A CYYR1 CD163 CRB2 CHST15 SATB2 GAS7 GRK3 IL18 TTYH3 SYNPO MS4A7 P2RX1 BTG3 TNFRSF21 MT2A ITGB8 MNDA PTPRS MGAT3 TXNRD3 DAPK2 SEMA4A GPNMB PVR NTRK1 SIGLEC10 SIGLEC7 TNF IL7R DLGAP5 BUB1B LRRK2 PHGDH PDK4 AFF3 GPR141 EVI5 FEN1 ATP10D PTCRA IRF1 HAVCR2 RET CD8B BNIP1 TOGARAM2 IFI27 MRAS CTSH THRB FPR2 KLRD1 COL9A3 RIMBP3 STEAP4 SPON2 TAFA2 MKI67 IL1R2 ULBP2 GP6 CDK1 SRC CRYGN CLEC10A CRACR2B CDCA2 KCNJ2 BEND4 MMP14 CD70 HMMR SPMIP5 COLGALT2 CNIH2 CDC42EP1 LMO2 SHLD3 CLDND2 NCR1 NLRC4 TUBB6 TOP2A CA8 PNOC KCNA5 P2RX5 SLC12A3 TAMALIN CETN3 HLA-DMB KYNU TMEM144 TNFRSF13C FCER1G LIM2 SLC17A9 CPVL ADM SOAT2 BST1 POU2AF1 GGH TM6SF1 RAD51AP1 ATF3 CREB3L3 PLXNA4 BANK1 FFAR2 BAHCC1 ZNF860 ZBTB7C GPBAR1 CLEC1B CD1B HKDC1 CLCF1 PRSS57 RHBDF2 ZC3H12A HDC TNFSF13 LGALS1 SKA1 NEK2 SLC1A4 BCAT1 STYK1 PLEKHG7 BCL2L14 KCNE1 CALHM6 FCRL2 SMAD1 CLCN4 EPHA2 EMILIN2 TDRD9 ADAM28 RNF135 XPNPEP2 CCNJL SLC2A6 SCCPDH SAT1 RAB31 VPREB3 CPA3 CRYM CTSZ NUAK1 GXYLT2 PLOD1 GZMB H3C10 HBEGF OAF ASGR2 PBK GLDC C19orf84 ANPEP CDC45 MLC1 DCTN6 LILRB1 HLA-DOA CST3 DENND5B TNFRSF8 MME CORO1C P3H2 IRF8 HS3ST1 TNFRSF10C IFITM3 STK32B WASF1 CD200R1 TRPM4 CCL4L2 MYO7B CXCR2 HMGB3 FZD7 SGK1 ZFP36 H1-0 FOLR2 HLA-DPA1 MTMR11 RASSF4 CDKN1A CCL5 UBE2C PDGFC MAP3K8 FCAR RASGRP4 PRSS23 MND1 TK1 SPHK1 ZNF626 TBC1D9 FCRL6 GAPT VDR GAS2L1 NTNG2 GRIN1 DAPK1 IL13RA1 SAXO5 TRIP13 ALOX15B KLRC1 FABP5 DOCK5 SLC16A2 PDE6G IL6 LDLRAD3 CTIF FCRL5 CCNA2 HBA2 PCDHB5 SECTM1 IL1RN ENHO S1PR5 CYRIA MTCL2 SHCBP1 FAM111B LTBR AHNAK2 FGFBP2 SOX4 KCNH8 PANX2 ADGRG3 RTN2 NCAPG MS4A1 CD79A JDP2 GNMT CD40 SNN LGALS2 ORC1 PYGL RASGRP3 KIF15 ATP5ME RUMY3 NCAM1 GIN1 NRG1 MMP17 NRARP GOLIM4 CD300E LYPD6B KANK2 SPC24 DIAPH3 LGALS9C ZNF683 NFKBIA CD33 ASPM NEIL3 CARMIL3 SEZ6L PLTP GSTM1 PAX5 CERCAM MAFF CNN3 KRT8 RETN SLC2A8 CLIC3 TRIB1 PDZRN3 HES1 CDC6 HERPUD1 IRF4 LILRA2 CKS2 FOSL2 LIFR LILRA6 CENPU CD36 LYZ GPR84 FAT4 DAZL RGS13 CD8A ARHGAP24 TLR8 AVPI1 TMEM132A ITGA1 QPCT NPDC1 ELF3 DLGAP1 ABCC3 PLXND1 CCRL2 TEDC2 SLAMF7 NCF2 LGR6 ASAP2 SCO2 GALNT5 PKMYT1 FES COBL IFNG DUSP2 LCA5 H3C2 HECW2 GATA6 EPHB2 IFI30 VAV2 CLEC17A ST3GAL4 E2F7 CES3 EPHB1 S100A12 GNG7 OBSL1 GABARAPL1 FCGR2A TNFAIP2 SKOR1 DOCK6 B3GAT1 TP73 CLEC4C SCN9A TNR APOBEC3B FCGR3A APBB2 MAP1B OSCAR SIGLEC6 KCTD12 RAB34 KIR2DL4 IQGAP3 MPEG1 MSR1 FBXO6 PIF1 NKG7 FAM13A RAPSN ADGRA2 TAF13 SLITRK4 CCL3 LYN PRAM1 PTMS SH3RF2 SALL4 GCSAML CYP27A1 ITGAD CMPK2 CIITA RPRM MCEMP1 PMP22 DCLK2 TMCC3 SEMA3G EDN2 SH3BP4 MZB1 EGR1 BEND6 SIGLEC5 PALD1 PLVAP CDC20 ITIH1 PALLD TNFSF9 STK33 SLC45A3 CYP2S1 PLA2G4A GBGT1 GADD45G RUMY2 KLRC2 GAB2 CCR3 HCAR2 KMO GPM6A CENPW CCL3L3 NAMPT NFKBIE CLMN PTPRK WDFY3 KNL1 STAC3 LIF NRSN2 ZNF804A PYCR1 SLC27A2 ZNF334 MYBL2 HAMP RHEX RNASE6 PAQR8 HIP1 TSHR RHOBTB1 ABCB4 HROB NLRP12 PTTG1 LRRC32 ORM1 TMTC1 RFX8 IRAG1 SIRPB2 PHEX ORC6 OXER1 IL18RAP C1QTNF12 PARM1 CDC25A SLC16A14 S100A9 HLA-DRB1 SGMS2 UGT8 CRISP3 CDCA8 SLC30A1 CRISPLD2 IL31RA GNB4 LILRB4 E2F1 RGS1 LIPC ARHGEF40 OLIG1 PMAIP1 PHACTR1 BEST1 NCF1 SCARA5 LILRB3 ODAD3 TCL1A BAALC P2RY14 NFATC4 RELT FCER1A TRIM36 OLFML2A EGR3 TXNDC5 RTP5 PPP1R14A TLE1 ZNF296 PLCG2 FGR TTC38 GASK1B PLXDC2 MELK TENT5A BFSP1 PIM3 PLBD1 CAMSAP2 CSF1R CBLN3 PLD4 FAM177B UGGT2 HNMT NRN1 L3MBTL4 CHN2 CD80 PARD3B DEXI CD22 RGS9 CD79B HLA-DRA COL9A2 RRM2 PDGFRB RGS2 HGF ESCO2 TNFRSF17 ZNF385A GUCY1A1 ASRGL1 CBFA2T3 CXXC5 JUP COCH SHD COL19A1 SLCO5A1 CUEDC1 AREG LCN15 ETV7 MCOLN2 UGT2B11 GIMAP4 RUMY4 NECTIN3 FCER2 SLC7A11 CCL4 BUB1 YBX3 TICRR SPI1 LRP3 KLF11 FBLN2 ADAMTS14 FAM171A1 CLEC12B PRAG1 ASGR1 KLRK1 MOCS1 PODN DYNC2I2 VWA2 FBN2 RAB44 SIRPA GALNT3 KRT5 FGD4 SERTAD3 BMF HOOK1 CREM CDHR5 GPR162 HLA-DMA KIR2DL1 TROAP PARVB OCLN PTPN20 ILDR1 LRRC4B CAV2 NID1 TNFRSF13B TNFAIP6 FSCN1 MILR1 PTGER3 GRAMD1C DTL TBC1D8 TREM1 ITGA2B TRAF4 CLEC4E WNT3 TYMP USP44 E2F8 HUNK GPR173 KLRC4-KLRK1 H2AC8 ZNF662 KIF23 FGF9 SULF2 CTBP2 FZD1 DEPDC1 MGAM TGFBI SPIB PTPRB ITPRIP ZNF703 TMEM176A ARHGEF10L C1QA NIBAN3 LCN12 MS4A6A TEAD1 SSPN ATP1B1 RUMY1 SYT17 IL13 KCNE3 LAG3 TTC39A S100A8 RAPGEF5 LDLRAP1 TTK LILRB5 RNF182 CPPED1 ALOX5 ASCL2 RBM47 CLEC4A PIP5K1B CLC DUSP5 TCF4 GNG4 BHLHE41 DTX4 DGAT2 CXCL3 CLP1 DMC1 ADAMTSL4 CXCL2 CORO2B FLT4 BNC2 P2RY1 ST14 MTARC1 H2AC6 C1QB PMFBP1 POU4F1 CNR2 LRRC36 BLK RASSF8 IDI1 GAB1 KLRF1 SMIM24 LST1 PRRG4 SERPINE3 CLEC4F STEAP3 G0S2 DAB2 PPP1R9A SCIMP CUX2 TRPC3 CD72 SLC24A4 HLA-DPB1 FADS2 TYROBP OGN SESTD1 KIF2C CLEC6A CAV1 SMARCA1 DSCC1 WDFY4 SLC7A5 TMEM63C LRRK1 WLS NMUR1 CDK14 MPIG6B POU3F1 MAFB CLSPN MTCL1 LGALSL HSPA6 ADAMDEC1 PDE6H GSN PGLYRP1 MYEOV NETO1 TLR7 DNAJC5B FCRL1 SH2B2 RAI14 SLC41A2 FERMT2 CCNE1 DOCK1 GSTM3 SPDEF LCN2 ITGAX ITGAM OLFM1 STRIP2 PLA2G7 RNASE1 PRF1 ELOVL2 LHFPL2 CRISP2 TCN2 LPCAT2 HAAO NINL KIR3DL2 LAMA5 IL1B GTSE1 CCDC170 ALDH1A1 SHANK1 PLS1 GRN ENAM PTGS2 CDCA7 IGFBP7 PLAG1 TBX21 FAM124B SACK1D NR6A1 EPPK1 CCR1 JCHAIN HAL ID1 PFN2 PLAAT2 PCDH9 CRMP1 SALL2 CEBPD TNNI2 H2AC25 PLAAT5 CSF3R CDA DOK7 LYPD2 XCL2 SIGLEC9 CATSPER1 OSBPL5 SIPA1L2 EFHD2 KIF4A DDO DNASE1L3 IFI44 CEBPA NOG ZFYVE9 PKIG MACROD2 CYBRD1 IFIT3 CNTLN SLC2A3 MS4A4A PLAUR IL11 ARHGEF28 PLXNB2 SMIM10L2A ADGRG1 XCL1 KIF18B IRGM SLC6A12 SMOX TPX2 CD74 FCGR2B KIF13A CREB5 CLEC4D CDCA5 BSPRY LRP1 MITF WDR49 CENPM SLC32A1 METRNL MGST2 SDSL BLNK SLC1A2 FPR1 OSBPL10 CCNA1 DGKG DUSP6 BTK APCDD1 ADGRE3 NPTXR CKB RUFY4 ARHGAP6 ABHD12B LILRA1 PLAAT3 PXDC1 GMPR CTH IL1A LILRB2 ANO5 ERMN PECAM1 IL12RB2 MYO3B PIK3AP1 NFIL3 BACE2 KLHL14 SYNGR3 VENTX MEFV BCL11A KIRREL3 CD1C RIN2 CXCR1 KHDRBS2 COL8A2 COL4A3 SDK1 ZNRF3 PTX3 SLC49A3 ISL2 TFEC FAM114A1 NLRP7 MT1E PCLAF AURKB CDKN1C CCNB2 SETBP1 AXL OLFM2 REPS2 CDKN2C GPRC5D TOX2 HMOX1 RBM38 CD300C BTNL9 SLC4A3 FGD2 POLQ PADI4 SCGB3A2 LRMDA BTNL2 LY86 TCF7L2 COL4A4 SKA3 ATP6V0C CD1D TRPM2 EREG FAM81A PACSIN1 KCNN3 LIPN LAMC1 KLF10 CXCL16 RPH3A TRPM6 HSH2D MMD IGF2BP2 EGR2 TLR4 MIXL1 TBXAS1 ACVR1C TP53INP2 MACC1 CDC42EP4 UBE2S NR4A3 TULP2 C5AR2 SERPING1 FFAR1 PRR11 HRK S1PR3 SPATS2L SOX5 ARPIN MARCKS CADM4 DERL3 MMP23B CSF2RA LARGE1 RND1 CD14 ADAP2 CHRNE MGST1 EPB41L4A PAPLN TP63 SERINC2 SLC24A3 TSPAN13 GPR34 BMAL2 BASP1 TNS3 TPBG EXO1 ZDHHC15 H2BC21 PLEK PER1 MS4A14 JAG1 ADAM33 P2RY2 HJURP CXCL8 TRIM2 DLG5 APOBEC3A TMEM150B KIFC3 SCT NFE2 HK3 LAMP5 BATF2 CSF2RB H2BC11 CNR1 PRUNE2 BCL6 STX11 GNA15 KBTBD8 CKAP2L FAM167A CD180 NCAPH KCNMA1 ARHGAP42 OPHN1 AQP9 CIMAP1B SERPINA1 ADAMTS1 TRMT9B CCDC121 ASPNAT IL10 PTK7 CFD KCNG2 AANAT CD9 NECTIN2 CABLES1 ABCC6 MMP9 MN1 SLC46A2 MET HDAC9 CAMP SEMA6B STEAP1B IL33R UTS2 GCSAM CCDC50 KIF19 NDST1 MARCO VAMP5 ACP3 WWC2 TMEM169 SIAH2 NRCAM BFSP2 TSPAN6 FAM20C NEGR1 USP53 CACNA1D CST7 LIN7A RTKN ZNF556 NPIPB11 NEO1 CD86 ADAP1 FAM221B SLC11A1 ITPRIPL2 OSM SNX22 CES1 MYO1E RORB GUCY2D CLEC7A GLB1L2 CDKN2A SLC38A11 CMKLR1 MFSD2A MYBPC2 KCNG1 MMP8 F2R MYBPC3 CDK15 DCHS1 TMT1A SEMA5A AIM2 WARS1 TCN1 P2RY6 CDT1 SCAMP5 KIR3DL1 DSC1 LTF IGLL5 SIAH3 ZNF608 GPR153 JADE3 STARD13 LHFPL1 LAYN PID1 SAPCD2 PSD2 KIF20A EGFL6 TENT5C SEMA7A PRLR UNC93B1 SLC7A7 DUSP4 RCVRN NME8 CCDC149 TUSC3 PAQR4 MYCL KLRC4 KCNC3 FCRLA PFKFB2 KPNA2 CPNE5 ALDH2 CYP1B1 VSIG4 TMEM178B EPOP ZNF616 CNTNAP2 HOXC4 RBBP8 DIRAS1 SCARB1 CEP55 DDX11 LRRC25 SLC44A3 BOLL SIGLEC1 B3GNT7 CSTA GADD45B NRP1 LRCOL1 HEMGN
